Source: Rummagene, which extracts columns of genes from supplementary tables. Genes are given as human symbols even where the study used another organism, and not in the table's order.

Genes (6): COL19A1, ADGRG4, HECW1, FOXR2, SMAD4, DDX3X
Column: BJR-10-602.nxml--Gene
Caption: cases were of high-grade sarcoma but varied with regards to presenting status and subtype (**Table III**)  Tumour-specific variants detected by whole exome sequencing of six primary tumours were used to design specific primers/probes for digital droplet polymerase chain reaction to detect circulating tumour DNASMAD4COL19A1ADGRG4HECW1FOXR2DDX3X

Paper: PMC8479566
